Source: Rummagene, which extracts columns of genes from supplementary tables. Genes are given as human symbols even where the study used another organism, and not in the table's order.

Genes (5): ACTB, BGLAP, NANOG, POU5F1, RUNX2
Column: bsr-40-bsr20201325.nxml--Genes
Caption: that was performed at 55–58°C. Primers targeting stemness and differentiation genes were listed in **Table 1**  List of sequences of forward (F) and reverse (R) primers used in PCROCT4NANOGRUNX2OCNC/EBPBC/EBPAACTB

Paper: PMC7736623
